Gene lists read by software from the paper's tables and supplementary files (Rummagene). Names were converted to human gene symbols, whatever the organism studied; row order is not kept.

Genes (6): DDIT3, DNAJB9, EDEM1, ERO1B, HSPA5, HYOU1
Column: 41467_2019_12816_MOESM4_ESM.xlsx-Fig_6d-Unnamed_1
Caption: 0.01 (two tailed unpaired t-test), n = 5 independent experiments. Source data for Fig. **4a, d and e**  Source Data

Genes (5): DDIT3, EDEM1, ERO1B, HSPA5, HYOU1
Column: 41467_2019_12816_MOESM4_ESM.xlsx-Supplementary_Fig_14a-ERdj4; 41467_2019_12816_MOESM4_ESM.xlsx-Supplementary_Fig_14b-ERdj4
Caption: 0.01 (two tailed unpaired t-test), n = 5 independent experiments. Source data for Fig. **4a, d and e**  Source Data

Paper: PMC6814811
